Source: Rummagene, which extracts columns of genes from supplementary tables. Genes are given as human symbols even where the study used another organism, and not in the table's order.

Genes (16): ACADVL, CCDC106, CRABP2, ECHDC2, GOLM2, LGR6, MFGE8, MUC1, NOTCH3, OLFML3, PRR15L, RBBP8, ULK1, ULK2, ZBTB7C, ZNF467
Column: mmc10.xlsx-Table_S9-Gene
Caption: Table S9. RT-qPCR Primer Sequences, Related to Figures 4 and S4

Genes (29): AHNAK, ALX3, CAPN13, CRABP2, FGF1, FRMD6, GCNT3, GPR132, HCST, IFT140, IL7R, KLF5, LRP1, MEGF6, MFGE8, MTUS1, NEGR1, OLFML2A, OLFML3, PGPEP1, PHLDB2, RARRES2, RBBP8, RGS7, SCNN1B, SCNN1G, SKAP1, THBS1, ZNF469
Column: mmc6.xlsx-Table_S5-Unnamed_0
Caption: that 29 genes overlapped, representing a significant (p = 0.003) enrichment (Figure 3I and **Table S5**)  Table S5. Combined Genes Identified Through CRISPR/Cas9 Screen and RNA-sequencing Overlapped with Metastatic Signature Geneset Generated from Bittner and Tothill Ovarian Cancer Dataset, Related to Figure 3FC = fold change. Sus = suspension. Adh = adherent. Mets = metastasis

Genes (108): ADCY8, ADGRG2, AGT, AHNAK, ALX3, ANXA9, ARHGAP12, AXIN2, BMP2, BMPER, CACNA1H, CALCB, CAPN13, CCDC106, CD82, CDK6, CDO1, CKB, CRABP2, DAPK2, EBF4, EEIG1, ERBB3, ERBB4, ETS1, FGF1, FGF2, FOSB, FRMD6, FZD7, GALNT16, GAREM1, GASK1B, GCNT3, GLB1, GOLM2, GPR132, GRHL3, HCST, HECW2, HERC1, HR, HSPA2, IFT140, IL32, IL7R, INHBB, IQCN, ITPKC, KCNF1, KCNK15, KCNK3, KCNT2, KLF5, KLHL24, L1CAM, LGR6, LPCAT4, LRP1, LRRC32, LTBP1, MAP7D2, MEGF6, MFGE8, MPV17L, MTUS1, MUC1, NAB1, NCCRP1, NEGR1, NOTCH1, NOTCH3, NPR1, NYAP2, OLFM1, OLFML2A, OLFML3, PDE6B, PGPEP1, PHLDB2, PRR15L, PTGER2, PTMS, RARRES2, RASSF9, RBBP8, RGS7, SCNN1B, SCNN1G, SKAP1, SLC16A3, SLC22A17, SLC66A3, SLC6A12, SLCO3A1, SOD3, SYNPO, THBS1, THEMIS2, TMEM187, TRAM1, TSPAN15, ULK1, VAV3, VTCN1, ZBTB7C, ZNF467, ZNF469
Column: mmc7.xlsx-Table_S6-Unnamed_0; mmc5.xlsx-Table_S4-Gene
Caption: the 108 genes, there were 41 genes that were expressed in a similar direction (**Table S6**)  Table S6. Combined Genes Identified through CRISPR/Cas9 Screen and RNA-sequencing Overlapped with Ovarian Cancer DataSets, Related to Figure 3GSE73064 = primary high-grade serous tumors compared with metastatic (ascites and distant sites) tumors. Protein Atlas - Ovarian cancer mRNA (Yes is greater than 0 Fragments Per Kilobase of transcript per Million (FPKM) /No is 0 Fragments Per Kilobase of transcript per Million). Protein Atlas – Ovarian cancer protein (Yes is greater than 0% of patients). GSE51220 = mRNA expression from fallopian tube epithelial (FTE) cells cultured in 2D and 3D conditions. FC = fold change. GSE10971 = mRNA expression in FTE (n = 24) compared with high grade serous carcinoma (HGS). TCGA (Nature, 2011) – Kaplan Meier analysis based on gene expression (z-score > 0) and p-value calculated by Wilcoxon Rank Sum

Genes (789): ABCA3, ABCA4, ABCB1, ABCB6, ABCC3, ABCC6, ABCD1, ACP6, ACTC1, ADAMTS2, ADAP1, ADCY8, ADGRB2, ADGRG1, ADGRG2, ADIRF, ADRA2C, ADRB2, AFAP1L1, AFF3, AGR2, AGT, AHNAK, AKAP12, AKR1B10, ALDH2, ALDH3A1, ALDH3B1, ALDH6A1, ALOX5, ALPK2, ALX3, AMOT, ANK1, ANO1, ANXA9, AOX1, APBB2, APCDD1, APOE, AQP3, AR, ARHGAP12, ARHGAP25, ARHGAP26, ARHGAP6, ARHGDIG, ARID5B, ARL4C, ASS1, ATG9B, ATOH8, ATOSA, ATP6V1B1, AXIN2, BAMBI, BCAM, BCAT1, BCL3, BCL6, BDKRB2, BGN, BHLHE41, BICDL2, BLNK, BMERB1, BMP2, BMP4, BMP7, BMPER, BOC, BSCL2, BST2, C1QL1, C2orf68, C3, C8orf82, CA12, CA9, CABLES1, CACNA1H, CADM3, CADPS, CALB2, CALCB, CALCOCO1, CALHM3, CALML3, CAPN13, CAPS, CBFB, CBR1, CCBE1, CCDC106, CCDC146, CCDC152, CCDC170, CCDC181, CCDC33, CD164L2, CD74, CD82, CDH11, CDH16, CDH4, CDH6, CDK18, CDK6, CDO1, CEBPD, CELF2, CELSR1, CELSR2, CELSR3, CEMIP, CFB, CFI, CHAC1, CHI3L1, CHN1, CHN2, CHRNA9, CIB4, CKB, CLCA4, CLDN3, CLEC7A, CLIC3, CLIC5, CLU, CNN2, COBL, COL16A1, COL18A1, COL23A1, COL4A1, COL4A2, COL9A3, COMTD1, CPA4, CPNE4, CPT1A, CPVL, CR1, CR2, CRABP2, CRB2, CRIP2, CRISPLD1, CRYGN, CSPG4, CST1, CST3, CST5, CTF1, CTSD, CTSF, CTSH, CXCL1, CXCR4, CXXC5, CYP1A1, CYP1A2, CYP1B1, CYP24A1, CYP27A1, CYP2A6, CYP2B6, CYP2S1, CYP4F12, CYP4F3, DAGLA, DAPK2, DBP, DDIT4, DEGS2, DENND2A, DENND6B, DEPP1, DEPTOR, DHRS2, DHRS3, DHRS9, DIO1, DIRAS1, DKK1, DLGAP1, DLX2, DMPK, DNAH10, DNAH2, DNAI1, DNM1, DOCK2, DOK4, DOK7, DPP6, DSCAM, DTX4, DYRK1B, EBF4, EDNRA, EEF1A2, EEIG1, EFEMP2, EFHD2, EGR1, EGR3, EHF, ELF3, ELFN2, ELL2, EMC10, EML2, ENTPD2, ENTPD8, EPB41L2, EPHB6, EPS8L1, ERBB3, ERBB4, ESM1, ESR1, ESX1, ETS1, F3, FABP5, FADS6, FAM178B, FAM20C, FAM43A, FAXDC2, FBN2, FBP1, FBXO2, FCGRT, FES, FGF1, FGF2, FGF5, FGFBP2, FGFR3, FHL2, FIBIN, FLG, FLNC, FLRT2, FMN1, FMOD, FN3K, FOS, FOSB, FOSL1, FOXC2, FOXO4, FOXQ1, FOXS1, FRK, FRMD5, FRMD6, FSCN2, FSD1, FXYD3, FZD7, GAB2, GABRP, GAL3ST2, GALM, GALNT16, GALNT5, GAREM1, GARIN5A, GASK1B, GATA5, GBP1, GBP2, GCHFR, GCNT3, GDF15, GDPD5, GFRA1, GGT5, GGT7, GGTLC1, GHDC, GIPC2, GLB1, GLUL, GOLM2, GPC6, GPR132, GPR162, GPRC5C, GPX3, GRAMD2A, GRAMD2B, GREB1, GRHL3, GRIK4, GUCY1A2, GYG2, H1-0, H6PD, HACD2, HCST, HDGFL3, HECTD4, HECW2, HERC1, HERC2, HES6, HEYL, HID1, HKDC1, HLA-DQB1, HLA-DRA, HMGA2, HMOX1, HOMER2, HOXB2, HOXB8, HOXC10, HOXC11, HOXC13, HPN, HR, HRK, HSD17B8, HSPA2, HSPB1, HSPB7, ID1, ID2, ID4, IDUA, IER3, IFI27, IFITM1, IFITM10, IFITM2, IFT140, IGF1R, IGF2, IL15, IL24, IL32, IL7R, INHBB, INS-IGF2, IQCN, IRF2BPL, IRF9, IRS1, IRX3, IRX5, ISLR, ISLR2, ITGA11, ITGA5, ITGA6, ITGA9, ITGB2, ITGB6, ITIH5, ITPKC, JUND, KAZN, KCNC4, KCNE3, KCNF1, KCNH2, KCNH3, KCNJ2, KCNJ4, KCNK15, KCNK2, KCNK3, KCNQ3, KCNT1, KCNT2, KIAA1217, KIAA1549L, KIF13B, KIRREL3, KISS1, KIT, KLF13, KLF5, KLF9, KLHL14, KLHL24, KLK11, KLK5, KLK6, KLK7, KLK8, KLK9, KRT14, KRT15, KRT23, KRT4, KRT81, KRT83, KRT86, KRTAP3-1, KRTCAP3, L1CAM, LAMB2, LARGE2, LEMD1, LFNG, LGR6, LHX1, LIMCH1, LITAF, LIX1, LMO1, LMO7, LMTK3, LONRF2, LOXL4, LPCAT4, LPL, LRCH2, LRP1, LRRC32, LRRC56, LTBP1, MAB21L4, MANBA, MAP2, MAP7D2, MAPK15, MAPK8IP3, MARCHF11, MARCHF4, MATN2, MEGF6, MEIS1, MELTF, MESP1, MFAP2, MFAP5, MFGE8, MGAT3, MKX, MLLT6, MMP17, MMP2, MMP24, MMRN2, MPV17L, MSLN, MSX2, MTUS1, MTUS2, MUC1, MUC16, MUC20, MUC4, MVB12A, MXD4, MXRA5, MYBPC3, MYBPH, MYH14, MYH7, MYL3, MYL7, MYL9, MYO1B, MYOD1, NAB1, NAB2, NAT14, NAV1, NAV3, NCCRP1, NCOA2, NEBL, NECTIN2, NEDD4L, NEGR1, NEO1, NEU4, NFATC4, NKX6-1, NMB, NME3, NNMT, NOS3, NOTCH1, NOTCH3, NPFFR1, NPR1, NPTXR, NR4A1, NRP2, NRTN, NUPR1, NXNL2, NYAP2, OBP2B, OBSL1, OCEL1, ODC1, OLFM1, OLFML2A, OLFML2B, OLFML3, OPLAH, OSBPL11, OTOF, OTUD7B, OVOL1, PADI1, PADI2, PALM, PALM3, PBX1, PCARE, PCDH7, PDE4A, PDE6B, PDE7B, PDK4, PDLIM4, PDZD4, PGA4, PGA5, PGPEP1, PHLDB2, PIPOX, PITX1, PKDCC, PKIB, PLAAT3, PLCB4, PLCD1, PLCG2, PLD3, PLEKHA4, PLEKHH3, PLPPR3, PLTP, PLXNA2, PLXNA3, PNOC, PNRC1, POLR3G, POU2AF1, POU2AF3, PPIF, PPM1H, PPP1R16B, PPP1R1A, PPP1R3G, PPP2R2B, PRDM1, PRDX5, PRICKLE1, PRKCD, PRKN, PROM1, PRR15L, PRSS23, PRSS37, PTGER2, PTGIS, PTH1R, PTMS, PTP4A3, PTPN22, PXK, QPCT, QPRT, RAB26, RAB3B, RAMP1, RAP1GAP2, RARB, RARRES1, RARRES2, RASGRP1, RASSF9, RBBP8, RBM20, RBM47, RBP1, RBPMS2, REEP2, RELN, RGL3, RGN, RGS11, RGS7, RHEX, RHOBTB1, ROR1, RRAGD, RTN4RL1, RUBCNL, S100A1, SACS, SAT1, SATB1, SAXO2, SCARA3, SCARB1, SCGB1D2, SCGB2A1, SCNN1A, SCNN1B, SCNN1G, SECISBP2L, SECTM1, SEL1L3, SELENBP1, SELENOP, SEMA3A, SERINC2, SERPINA1, SERPING1, SESN3, SEZ6, SEZ6L2, SFN, SGPP2, SH3TC1, SH3YL1, SHC4, SHISA9, SHROOM2, SIDT2, SIGLEC15, SKAP1, SKOR1, SLC12A6, SLC15A2, SLC16A3, SLC16A5, SLC16A9, SLC22A17, SLC22A3, SLC27A2, SLC28A1, SLC29A3, SLC2A14, SLC2A3, SLC2A4, SLC2A9, SLC33A2, SLC35B3, SLC39A4, SLC48A1, SLC49A3, SLC66A3, SLC67A1, SLC6A12, SLC6A9, SLC7A8, SLCO3A1, SLPI, SMAD6, SMIM14, SMIM22, SMOC2, SNCAIP, SNCG, SNED1, SOD3, SORCS2, SOWAHB, SOX4, SOX7, SPAG4, SPDL1, SPHK1, SPINK5, SPRR3, SPTBN2, SPTLC2, SRMS, SSC5D, SSPN, SSX1, ST3GAL5, ST6GALNAC5, STRA6, SULF1, SULT1A2, SUSD2, SUSD3, SYBU, SYNGR1, SYNPO, SYNPO2L, SYT12, SYT13, SYT8, SYTL1, SYTL2, TACSTD2, TADA3, TCF7, TCIM, TCP11L2, TCTN2, THBS1, THEMIS2, THNSL2, THRSP, THSD4, TIMP3, TJP3, TLE2, TLE3, TLX2, TMC4, TMEM131L, TMEM169, TMEM176A, TMEM187, TMEM221, TMEM238, TMEM45B, TMEM59, TMPRSS2, TMPRSS3, TMT1A, TNFAIP2, TNFSF10, TNIK, TNNI3, TNS4, TOM1L2, TOX2, TP53INP2, TPD52L1, TRAM1, TRAM2, TRAPPC6A, TRPC4, TRPM8, TRPV6, TSHZ2, TSLP, TSPAN12, TSPAN15, TSPOAP1, TSTD1, TXNIP, UACA, UBXN10, UGT2B7, ULK1, UNC5B, UNC80, UPP1, USP44, UTS2R, VAV3, VEGFA, VILL, VIPR1, VPS13D, VSIR, VSTM1, VTCN1, VWA7, WFDC2, WNT10A, WNT6, WWC3, XAF1, XKR4, XYLT1, YPEL3, ZBTB42, ZBTB7C, ZCCHC12, ZFYVE28, ZNF467, ZNF469, ZNF503, ZNF560, ZNF703, ZP4, ZSWIM4
Column: mmc4.xlsx-Table_S3-Gene
Caption: suspension cells, we identified 804 differentially expressed genes (p < 0.0001; Figure 3A and **Table S3**)  Table S3. Differentially Expressed Genes Identified in RNA-Sequencing of PEO1 Cells Cultured in Adherent or Suspension Conditions, Related to Figure 3TPM = transcripts per million. FDR = false discovery rate. FC = fold change

Genes (15): ACADVL, CCDC106, CRABP2, ECHDC2, GOLM2, LGR6, MFGE8, MUC1, NOTCH3, OLFML3, PRR15L, RBBP8, ULK1, ZBTB7C, ZNF467
Column: mmc11.xlsx-Table_S10-Gene
Caption: Table S10. Description of the RNAi Consortium shRNAs Used in This Study, Related to Figures 4 and S4

Paper: PMC6710300
